Paper: PMC8441201
Source: Rummagene, which extracts columns of genes from supplementary tables. Genes are given as human symbols even where the study used another organism, and not in the table's order.

Column: mmc2.xlsx-Supplemental_Table_1-Unnamed_2
Caption: Supplemental Table S1
Genes (65): A1BG, A2M, AFM, AGT, AHSG, ALB, AMBP, APOA1, APOA2, APOA4, APOC3, APOE, APOH, APOL1, C1R, C1S, C2, C3, C4B, C5, C6, C7, C8A, C8B, C9, CFB, CFH, CFI, CLEC3B, CLU, CP, CPN2, F12, F2, FGA, FGB, FGG, FN1, GC, GPLD1, GSN, HBB, HP, HPR, HPX, HRG, IGFALS, ITIH1, ITIH2, ITIH4, KLKB1, KNG1, PGLYRP2, PLG, PON1, PZP, RBP4, SERPINA1, SERPINA10, SERPIND1, SERPINF1, SERPINF2, TF, TTR, VTN

Column: mmc3.xlsx-Supplemental_Table_2-Unnamed_2
Caption: Supplemental Table S2
Genes (80): A1BG, A2M, AFM, AGT, AHSG, ALB, AMBP, APOA1, APOA2, APOA4, APOC1, APOC2, APOC3, APOE, APOH, APOL1, C1R, C1S, C2, C3, C4A, C4B, C5, C6, C7, C8A, C8B, C8G, C9, CFB, CFH, CFI, CLEC3B, CLU, CP, CPB2, CPN2, ECM1, F12, F2, FGA, FGB, FGG, FN1, GC, GPLD1, GSN, HBB, HP, HPR, HPX, HRG, IGFALS, IGLL5, ITIH1, ITIH2, ITIH3, ITIH4, KLKB1, KNG1, LUM, PGLYRP2, PLG, PON1, PSG1, PSG4, PZP, RBP4, SERPINA1, SERPINA10, SERPINA3, SERPINA4, SERPINC1, SERPIND1, SERPINF1, SERPINF2, SHBG, TF, TTR, VTN
